Source: Rummagene, which extracts columns of genes from supplementary tables. Genes are given as human symbols even where the study used another organism, and not in the table's order.

Genes (955): A1BG, AAK1, ABHD14B, ABLIM1, ACADVL, ACTB, ACTN1, ACTN4, ADAM8, ADGRE5, ADIPOR1, ADRM1, ADSL, AHNAK, AIF1, AKAP13, AKNA, ALKBH7, ALOX5AP, ANAPC11, ANAPC16, ANKRD55, ANP32E, ANXA1, ANXA11, ANXA2, ANXA2R, ANXA5, ANXA6, AP1S2, AP3S1, APBA2, APBB1, APEX1, APOBEC3C, APOBEC3G, AQP3, ARF1, ARF6, ARHGAP15, ARHGAP25, ARHGAP9, ARHGDIA, ARHGEF3, ARID5B, ARL14EP, ARL4A, ARL4C, ARMH1, ARPC1B, ARPC3, ARPC4, ARPC5, ARPC5L, ATM, ATP2B4, ATP5MC1, ATP5MC2, ATP6V0B, ATP6V0E2, ATP6V1G1, B2M, B3GNT2, BANF1, BATF, BBLN, BCL11B, BEX3, BEX4, BHLHE40, BIRC3, BLOC1S4, BNIP3, BNIP3L, BSG, BST2, BTF3, BTG1, BTN3A2, C11orf21, C11orf98, C12orf57, C12orf75, C1orf162, CA5B, CALM3, CAMK4, CANX, CAPG, CAPN1, CAPN11, CAPN2, CAPZA1, CARD16, CASP1, CASP4, CASP8, CAST, CAVIN2, CBLL1, CCDC107, CCDC69, CCL5, CCND2, CCND3, CCNDBP1, CCNG1, CCNI, CCR6, CCR7, CCT2, CCT3, CD151, CD2, CD200R1, CD247, CD27, CD28, CD40LG, CD53, CD55, CD58, CD63, CD69, CD7, CD74, CD82, CD96, CD99, CDC123, CDC25B, CDC42, CDC42EP3, CDC42SE1, CDK2AP2, CDKN2D, CELF2, CEPT1, CFLAR, CHD3, CHMP2A, CHMP3, CHMP7, CIB1, CIRBP, CISH, CITED2, CKLF, CLDND1, CLEC2B, CLIC1, CLK1, CLU, CMC1, CMTM3, CMTM6, CNOT7, CNPPD1, COMMD6, COQ4, CORO1B, COTL1, COX17, COX19, COX4I1, CRBN, CRIP1, CRIP2, CRLF3, CRTAP, CSK, CSRNP1, CST7, CSTB, CTDSP1, CTSA, CTSB, CTSC, CTSS, CTSW, CXCR3, CXCR4, CYB5R3, CYBA, CYLD, CYTIP, DARS1, DBI, DCTD, DCXR, DDIT4, DEGS1, DEK, DENND1C, DENND2D, DGKA, DHPS, DHRS7, DIAPH1, DNAJA1, DNAJB11, DNPH1, DOK2, DPP4, DSTN, DUSP1, DUSP11, DUSP12, DUSP2, DYNC1H1, DYNLL1, DYNLRB1, DYNLT1, EBPL, EEF1A1, EEF1B2, EEF1D, EEIG1, EHD1, EID1, EIF2A, EIF2AK1, EIF2S3, EIF3A, EIF3E, EIF3K, EIF4A1, EIF4B, EIF4E2, ELOVL5, EMB, EML4, EMP3, EPHX2, ERAP2, ERC2, ERN1, ESD, ESYT1, ETHE1, ETS1, EVI2B, EZR, F13A1, FAM50A, FAU, FBL, FBXL5, FBXO32, FBXW5, FCER1G, FCHO1, FCMR, FERMT3, FHIT, FKBP11, FKBP2, FKBP5, FLNA, FLOT1, FLT3LG, FMNL1, FNBP1, FOS, FOXP1, FTH1, FTL, FUS, FXYD1, FXYD5, FXYD7, FYN, G6PD, GABARAP, GABARAPL2, GABPB1, GAPDH, GATA3, GBP2, GBP5, GCC2, GCDH, GDI1, GET3, GGCT, GGNBP2, GIGYF2, GIMAP1, GIMAP2, GIMAP5, GIMAP6, GIMAP7, GLIPR1, GLIPR2, GLRX, GLUD1, GLUL, GNAI2, GNAS, GNB2, GNG11, GNG2, GOLGA7, GPR183, GPR65, GPRIN3, GPX1, GRAMD1A, GRAP2, GRK6, GSDMD, GSTK1, GSTP1, GTF3C6, GUK1, GYPC, GZMA, GZMK, GZMM, H1-4, H2AC6, H3-3B, HACD4, HCST, HDAC1, HERPUD1, HERPUD2, HIGD2A, HINT1, HLA-B, HLA-C, HLA-DPA1, HLA-DPB1, HLA-F, HM13, HMGA1, HMGB2, HMGN3, HMGN4, HNRNPLL, HNRNPM, HNRNPUL1, HOPX, HPGD, HPGDS, HSP90AB1, HSPA1A, HSPA5, HSPA8, HSPB1, HSPD1, IBTK, ICAM3, ICOS, ID2, IDH2, IDS, IER2, IFI16, IFI27L2, IFITM1, IFITM2, IFITM3, IFNGR1, IKZF1, IKZF3, IL10RA, IL16, IL17RA, IL18R1, IL2RA, IL2RG, IL32, IL6R, IL6ST, IL7R, ILK, IMPDH2, INF2, INPP4B, IPCEF1, IQGAP1, IRF1, ISG15, ISYNA1, ITGA2B, ITGA4, ITGA6, ITGAL, ITGAM, ITGB1, ITGB1BP1, ITGB2, ITGB7, ITK, JAK3, JMJD4, JPT1, JUND, KAT6B, KDSR, KIF2A, KIT, KLF13, KLF6, KLRB1, KLRG1, KRAS, KRI1, KRTCAP2, LAGE3, LAIR1, LAMTOR1, LAMTOR2, LAT, LAT2, LBH, LCP1, LDHA, LDHB, LDLRAP1, LEF1, LEPROTL1, LETMD1, LGALS1, LGALS3, LIMD2, LIME1, LIMS1, LINS1, LPAR6, LPXN, LRRFIP1, LSM5, LSR, LTA4H, LUC7L3, LY6E, LY9, LYAR, LYSMD2, MACF1, MAD1L1, MAF, MAL, MAML2, MAN2B1, MAP1S, MAP2K2, MAP3K7CL, MAP4K1, MARCKSL1, MATK, MAX, MAZ, MBNL1, MBP, MCRS1, MEAF6, MED15, MESD, MFSD1, MGAT4A, MGST3, MIEN1, MIF4GD, MINDY2, MKRN1, MOB1A, MPIG6B, MPST, MRPL14, MRPL18, MRPS18B, MRPS21, MRPS33, MSN, MT-CO1, MT-CO2, MT-CYB, MT-ND3, MT-ND4, MT-ND4L, MTPN, MYADM, MYBL1, MYC, MYDGF, MYL12A, MYL6, MYL9, MYO1F, MYO1G, NAA10, NACA, NAP1L1, NARS1, NCF1, NCKAP1L, NCOA4, NCOR2, NDFIP1, NDUFA12, NDUFA3, NDUFA6, NDUFAF3, NDUFB11, NELL2, NFATC2, NFKB2, NFKBIA, NFKBIZ, NHERF1, NICOL1, NKG7, NLRC3, NME2, NMI, NMRK1, NOP53, NOSIP, NPDC1, NPM1, NPRL2, NR3C1, NRGN, NRROS, NSA2, NSG1, NSMCE1, NUCB2, NUP107, OCIAD2, ODC1, ODF2L, OPTN, ORAI1, ORMDL3, OSBPL8, OSTC, OSTF1, OXLD1, OXNAD1, P2RY8, P4HB, PABPC1, PABPC4, PAG1, PAK2, PARK7, PARP1, PARP11, PARP8, PASK, PAXX, PBXIP1, PCBP2, PCED1B, PDCD4, PDCD5, PDE3B, PDHB, PDIA3, PDIA6, PDLIM2, PF4, PFKL, PGAM1, PGRMC1, PHF20, PHPT1, PHTF2, PIK3IP1, PIM2, PIM3, PKIB, PKM, PLAC8, PLEC, PLP2, PMPCB, PNISR, PNKP, PNN, PNP, POLR2C, POLR2E, POLR2J3, POP5, PPBP, PPIB, PPM1G, PPP1CA, PPP1CC, PPP1R12A, PPP1R15A, PPP1R18, PPP1R2, PPP2R5C, PPP4C, PRDM1, PRDX1, PRDX6, PRF1, PRMT1, PRMT2, PRNP, PSENEN, PSIP1, PSMA3, PSMB2, PSMB9, PSMD14, PSMD8, PSME1, PSME2, PSTPIP1, PTGDR2, PTGER2, PTGER4, PTMA, PTOV1, PTP4A1, PTP4A2, PTPN13, PTPN4, PTPN7, PTPRCAP, PYCARD, R3HDM4, RAB10, RAB11B, RAB18, RAB24, RAB29, RAB37, RAB5IF, RABGAP1L, RACK1, RAD50, RASA3, RASAL3, RASGRP2, RBMS1, RBMX, RCC1, RCSD1, REEP5, RELB, RER1, RGCC, RGS10, RGS18, RGS19, RHOG, RHOH, RIC3, RILPL2, RIN3, RIPOR2, RNASEH2B, RNF11, RNF115, RNF130, RNF138, RNF149, RNF213, RORA, RPL10, RPL11, RPL12, RPL14, RPL18, RPL18A, RPL19, RPL22, RPL22L1, RPL24, RPL28, RPL29, RPL30, RPL32, RPL34, RPL35A, RPL36A, RPL39, RPL5, RPL6, RPL7A, RPL8, RPLP0, RPLP1, RPLP2, RPN1, RPS10, RPS12, RPS13, RPS14, RPS15, RPS15A, RPS21, RPS23, RPS24, RPS26, RPS27A, RPS28, RPS29, RPS3, RPS3A, RPS4X, RPS4Y1, RPS5, RPS6KA1, RPS6KA3, RPS7, RPS8, RSAD1, RSL1D1, RSL24D1, RSU1, RTF1, RTN4, S100A10, S100A11, S100A4, S100A6, SAMD3, SAMSN1, SARAF, SASH3, SAT1, SAT2, SATB1, SCCPDH, SCML4, SDF2L1, SDF4, SDR39U1, SEC11C, SEC61A1, SEC61B, SEC61G, SEC62, SELENOH, SELENOK, SELENOM, SELENOT, SELL, SEMA4D, SERF2, SERINC5, SERP1, SESN1, SESN3, SF1, SH2D2A, SH3BGRL3, SH3BP1, SH3BP5, SH3GLB1, SH3YL1, SHFL, SHKBP1, SIRPG, SIT1, SLAMF1, SLBP, SLC10A3, SLC16A3, SLC25A39, SLC25A6, SLC2A3, SLC3A2, SLC75A1, SMAP1, SMAP2, SMDT1, SNAP23, SND1, SNRPN, SNX20, SNX3, SNX5, SNX6, SNX9, SOCS1, SOCS3, SORL1, SOX4, SP110, SPARC, SPCS2, SPCS3, SPINT2, SPN, SPTAN1, SQOR, SQSTM1, SRGN, SRI, SRP14, SRSF1, SRSF3, SRSF5, SRSF8, SSBP2, SSBP4, SSH2, SSPN, SSR3, SSR4, ST13, STAT1, STAT4, STK10, STK17A, STMN1, STOM, STT3B, STXBP2, SUCLG2, SURF4, SUSD3, SYNE1, SYNE2, SYNGR2, SYPL1, SYTL1, TACC3, TADA3, TAF1D, TAGLN2, TAP1, TBCB, TCF7, TCIRG1, TERF2IP, TESPA1, TFRC, TGFB1, TGFBR2, THAP7, THEM4, THEMIS, TIMP1, TINF2, TKT, TLN1, TM2D2, TMA7, TMBIM1, TMC8, TMED10, TMED2, TMED4, TMED5, TMED9, TMEM109, TMEM14C, TMEM204, TMEM219, TMEM243, TMEM273, TMEM35B, TMEM50A, TMEM50B, TMIGD2, TMOD3, TMSB10, TMX4, TNFAIP3, TNFRSF18, TNFRSF19, TNFRSF1B, TNFRSF25, TNFRSF4, TNFSF10, TNFSF8, TNIP1, TOB1, TOMM20, TPI1, TPM4, TPP1, TRABD2A, TRADD, TREML1, TSC22D3, TSHZ2, TSLIG3C, TSPAN14, TSPAN32, TSPO, TTC3, TTC39C, TUBA1A, TUBA1B, TUBA4A, TUBB, TUBB1, TUBB4B, TWF2, TXK, TXN, TXNIP, TXNL1, TYROBP, U2AF1L4, UBB, UBC, UBE2L6, UBQLN2, UBXN4, UCKL1, UCP2, UFC1, UGP2, UQCR10, UQCRB, UQCRQ, USP10, UTRN, UXT, VAMP8, VDAC1, VIM, VOPP1, VPS13C, VPS28, VPS36, VSIR, WASF2, WDR1, WDR46, WIPF1, WNK1, XBP1, YBX1, YIF1A, YME1L1, YPEL5, YWHAE, YWHAH, YWHAQ, ZBTB16, ZBTB38, ZC3H13, ZC3H8, ZFAND6, ZFP36, ZFP36L1, ZNF22, ZNF511, ZRANB2, ZYX
Column: 10020_2025_1213_MOESM4_ESM.csv--p_val

Genes (945): A1BG, AAK1, ABHD14B, ABLIM1, ACADVL, ACTB, ACTN1, ACTN4, ADAM8, ADGRE5, ADIPOR1, ADRM1, ADSL, AHNAK, AIF1, AKAP13, AKNA, ALKBH7, ALOX5AP, ANAPC11, ANAPC16, ANKRD55, ANP32E, ANXA1, ANXA2, ANXA2R, ANXA5, ANXA6, AP1S2, AP3S1, APBA2, APBB1, APEX1, APOBEC3C, APOBEC3G, AQP3, ARF1, ARF6, ARHGAP15, ARHGAP25, ARHGAP9, ARHGDIA, ARHGEF3, ARID5B, ARL14EP, ARL4A, ARL4C, ARMH1, ARPC1B, ARPC3, ARPC4, ARPC5, ARPC5L, ATM, ATP2B4, ATP5MC1, ATP5MC2, ATP6V0B, ATP6V0E2, ATP6V1G1, B2M, B3GNT2, BANF1, BATF, BBLN, BCL11B, BEX3, BEX4, BHLHE40, BIRC3, BLOC1S4, BNIP3, BNIP3L, BSG, BST2, BTF3, BTG1, BTN3A2, C11orf21, C11orf98, C12orf57, C12orf75, C1orf162, CA5B, CALM3, CAMK4, CANX, CAPG, CAPN1, CAPN2, CAPZA1, CARD16, CASP1, CASP4, CASP8, CAST, CAVIN2, CBLL1, CCDC107, CCDC69, CCL5, CCND2, CCND3, CCNDBP1, CCNG1, CCNI, CCR6, CCR7, CCT2, CCT3, CD151, CD2, CD200R1, CD247, CD27, CD28, CD40LG, CD53, CD55, CD58, CD63, CD69, CD7, CD74, CD82, CD96, CD99, CDC123, CDC25B, CDC42, CDC42EP3, CDC42SE1, CDK2AP2, CDKN2D, CELF2, CEPT1, CFLAR, CHD3, CHMP2A, CHMP3, CHMP7, CIB1, CIRBP, CISH, CITED2, CKLF, CLDND1, CLEC2B, CLIC1, CLK1, CLU, CMC1, CMTM3, CMTM6, CNOT7, CNPPD1, COMMD6, COQ4, CORO1B, COTL1, COX17, COX19, COX4I1, CRBN, CRIP1, CRIP2, CRLF3, CRTAP, CSK, CSRNP1, CST7, CSTB, CTDSP1, CTSA, CTSB, CTSC, CTSS, CTSW, CXCR3, CXCR4, CYB5R3, CYBA, CYLD, CYTIP, DARS1, DBI, DCTD, DCXR, DDIT4, DEGS1, DEK, DENND1C, DENND2D, DGKA, DHPS, DHRS7, DIAPH1, DNAJA1, DNAJB11, DNPH1, DOK2, DPP4, DSTN, DUSP1, DUSP2, DYNC1H1, DYNLL1, DYNLRB1, DYNLT1, EBPL, EEF1A1, EEF1B2, EEF1D, EEIG1, EHD1, EID1, EIF2A, EIF2AK1, EIF2S3, EIF3A, EIF3E, EIF3K, EIF4A1, EIF4B, EIF4E2, ELOVL5, EMB, EML4, EMP3, EPHX2, ERAP2, ERN1, ESD, ESYT1, ETHE1, ETS1, EVI2B, EZR, F13A1, FAM50A, FAU, FBL, FBXL5, FBXO32, FBXW5, FCER1G, FCHO1, FCMR, FERMT3, FHIT, FKBP11, FKBP2, FKBP5, FLNA, FLOT1, FLT3LG, FMNL1, FNBP1, FOS, FOXP1, FTH1, FTL, FUS, FXYD1, FXYD5, FXYD7, FYN, G6PD, GABARAP, GABARAPL2, GABPB1, GAPDH, GATA3, GBP2, GBP5, GCC2, GCDH, GDI1, GET3, GGCT, GGNBP2, GIGYF2, GIMAP1, GIMAP2, GIMAP5, GIMAP6, GIMAP7, GLIPR1, GLIPR2, GLRX, GLUD1, GLUL, GNAI2, GNAS, GNB2, GNG11, GNG2, GOLGA7, GPR183, GPR65, GPRIN3, GPX1, GRAMD1A, GRAP2, GRK6, GSDMD, GSTK1, GSTP1, GTF3C6, GUK1, GYPC, GZMA, GZMK, GZMM, H1-4, H2AC6, H3-3B, HACD4, HCST, HDAC1, HERPUD1, HERPUD2, HIGD2A, HINT1, HLA-B, HLA-C, HLA-DPA1, HLA-DPB1, HLA-F, HM13, HMGA1, HMGB2, HMGN3, HMGN4, HNRNPLL, HNRNPM, HNRNPUL1, HOPX, HPGD, HPGDS, HSP90AB1, HSPA1A, HSPA5, HSPA8, HSPB1, HSPD1, IBTK, ICAM3, ICOS, ID2, IDH2, IDS, IER2, IFI16, IFI27L2, IFITM1, IFITM2, IFITM3, IFNGR1, IKZF1, IKZF3, IL10RA, IL16, IL17RA, IL18R1, IL2RA, IL2RG, IL32, IL6R, IL6ST, IL7R, ILK, IMPDH2, INF2, INPP4B, IPCEF1, IQGAP1, IRF1, ISG15, ISYNA1, ITGA2B, ITGA4, ITGA6, ITGAL, ITGAM, ITGB1, ITGB1BP1, ITGB2, ITGB7, ITK, JAK3, JMJD4, JPT1, JUND, KAT6B, KDSR, KIF2A, KIT, KLF13, KLF6, KLRB1, KLRG1, KRAS, KRI1, KRTCAP2, LAGE3, LAIR1, LAMTOR1, LAMTOR2, LAT, LAT2, LBH, LCP1, LDHA, LDHB, LDLRAP1, LEF1, LEPROTL1, LETMD1, LGALS1, LGALS3, LIMD2, LIME1, LIMS1, LINS1, LPAR6, LPXN, LRRFIP1, LSM5, LSR, LTA4H, LUC7L3, LY6E, LY9, LYAR, LYSMD2, MACF1, MAD1L1, MAF, MAL, MAML2, MAN2B1, MAP1S, MAP2K2, MAP3K7CL, MAP4K1, MARCKSL1, MATK, MAX, MAZ, MBNL1, MBP, MCRS1, MEAF6, MED15, MESD, MFSD1, MGAT4A, MGST3, MIEN1, MIF4GD, MINDY2, MKRN1, MOB1A, MPIG6B, MPST, MRPL14, MRPL18, MRPS18B, MRPS21, MRPS33, MSN, MT-CO1, MT-CO2, MT-CYB, MT-ND3, MT-ND4, MT-ND4L, MTPN, MYADM, MYBL1, MYC, MYDGF, MYL12A, MYL6, MYL9, MYO1F, MYO1G, NAA10, NACA, NAP1L1, NARS1, NCF1, NCKAP1L, NCOA4, NCOR2, NDFIP1, NDUFA12, NDUFA3, NDUFA6, NDUFAF3, NDUFB11, NELL2, NFATC2, NFKB2, NFKBIA, NFKBIZ, NHERF1, NICOL1, NKG7, NLRC3, NME2, NMI, NMRK1, NOP53, NOSIP, NPDC1, NPM1, NPRL2, NR3C1, NRGN, NRROS, NSA2, NSG1, NSMCE1, NUCB2, NUP107, OCIAD2, ODC1, ODF2L, OPTN, ORAI1, ORMDL3, OSBPL8, OSTC, OSTF1, OXLD1, OXNAD1, P2RY8, P4HB, PABPC1, PABPC4, PAG1, PAK2, PARK7, PARP1, PARP8, PASK, PAXX, PBXIP1, PCBP2, PCED1B, PDCD4, PDCD5, PDE3B, PDHB, PDIA3, PDIA6, PDLIM2, PF4, PFKL, PGAM1, PGRMC1, PHF20, PHPT1, PHTF2, PIK3IP1, PIM2, PIM3, PKIB, PKM, PLAC8, PLEC, PLP2, PMPCB, PNISR, PNKP, PNN, PNP, POLR2C, POLR2E, POLR2J3, POP5, PPBP, PPIB, PPM1G, PPP1CA, PPP1CC, PPP1R12A, PPP1R15A, PPP1R18, PPP1R2, PPP2R5C, PPP4C, PRDM1, PRDX1, PRDX6, PRF1, PRMT1, PRMT2, PRNP, PSENEN, PSIP1, PSMA3, PSMB2, PSMB9, PSMD8, PSME1, PSME2, PSTPIP1, PTGDR2, PTGER2, PTGER4, PTMA, PTOV1, PTP4A1, PTP4A2, PTPN4, PTPN7, PTPRCAP, PYCARD, R3HDM4, RAB10, RAB11B, RAB18, RAB24, RAB29, RAB37, RAB5IF, RABGAP1L, RACK1, RAD50, RASA3, RASAL3, RASGRP2, RBMS1, RBMX, RCC1, RCSD1, REEP5, RELB, RER1, RGCC, RGS10, RGS18, RGS19, RHOG, RHOH, RIC3, RILPL2, RIN3, RIPOR2, RNASEH2B, RNF11, RNF115, RNF130, RNF138, RNF149, RNF213, RORA, RPL10, RPL11, RPL12, RPL14, RPL18, RPL18A, RPL19, RPL22, RPL22L1, RPL24, RPL28, RPL29, RPL30, RPL32, RPL34, RPL35A, RPL36A, RPL39, RPL5, RPL6, RPL7A, RPL8, RPLP0, RPLP1, RPLP2, RPN1, RPS10, RPS12, RPS13, RPS14, RPS15, RPS15A, RPS21, RPS23, RPS24, RPS26, RPS27A, RPS28, RPS29, RPS3, RPS3A, RPS4X, RPS4Y1, RPS5, RPS6KA1, RPS6KA3, RPS7, RPS8, RSAD1, RSL1D1, RSL24D1, RSU1, RTF1, RTN4, S100A10, S100A11, S100A4, S100A6, SAMD3, SAMSN1, SARAF, SASH3, SAT1, SAT2, SATB1, SCCPDH, SCML4, SDF2L1, SDF4, SDR39U1, SEC11C, SEC61A1, SEC61B, SEC61G, SEC62, SELENOH, SELENOK, SELENOM, SELENOT, SELL, SEMA4D, SERF2, SERINC5, SERP1, SESN1, SESN3, SF1, SH2D2A, SH3BGRL3, SH3BP1, SH3BP5, SH3GLB1, SH3YL1, SHFL, SHKBP1, SIRPG, SIT1, SLAMF1, SLBP, SLC10A3, SLC16A3, SLC25A39, SLC25A6, SLC2A3, SLC3A2, SLC75A1, SMAP1, SMAP2, SMDT1, SNAP23, SND1, SNRPN, SNX20, SNX3, SNX5, SNX6, SNX9, SOCS1, SOCS3, SORL1, SOX4, SP110, SPARC, SPCS2, SPCS3, SPINT2, SPN, SPTAN1, SQOR, SQSTM1, SRGN, SRI, SRP14, SRSF1, SRSF3, SRSF5, SRSF8, SSBP2, SSBP4, SSH2, SSR3, SSR4, ST13, STAT1, STAT4, STK10, STK17A, STMN1, STOM, STT3B, STXBP2, SUCLG2, SURF4, SUSD3, SYNE1, SYNE2, SYNGR2, SYPL1, SYTL1, TACC3, TADA3, TAF1D, TAGLN2, TAP1, TBCB, TCF7, TCIRG1, TERF2IP, TESPA1, TGFB1, TGFBR2, THAP7, THEM4, THEMIS, TIMP1, TINF2, TKT, TLN1, TM2D2, TMA7, TMBIM1, TMC8, TMED10, TMED2, TMED4, TMED5, TMED9, TMEM109, TMEM14C, TMEM204, TMEM219, TMEM243, TMEM273, TMEM35B, TMEM50A, TMEM50B, TMIGD2, TMOD3, TMSB10, TMX4, TNFAIP3, TNFRSF18, TNFRSF19, TNFRSF1B, TNFRSF25, TNFRSF4, TNFSF10, TNFSF8, TNIP1, TOB1, TOMM20, TPI1, TPM4, TPP1, TRABD2A, TRADD, TREML1, TSC22D3, TSHZ2, TSLIG3C, TSPAN14, TSPAN32, TSPO, TTC3, TTC39C, TUBA1A, TUBA1B, TUBA4A, TUBB, TUBB1, TUBB4B, TWF2, TXK, TXN, TXNIP, TXNL1, TYROBP, U2AF1L4, UBB, UBC, UBE2L6, UBQLN2, UBXN4, UCKL1, UCP2, UFC1, UGP2, UQCR10, UQCRB, UQCRQ, USP10, UTRN, UXT, VAMP8, VDAC1, VIM, VOPP1, VPS13C, VPS28, VPS36, VSIR, WASF2, WDR1, WDR46, WIPF1, WNK1, XBP1, YBX1, YIF1A, YME1L1, YPEL5, YWHAE, YWHAH, YWHAQ, ZBTB16, ZBTB38, ZC3H13, ZC3H8, ZFAND6, ZFP36, ZFP36L1, ZNF22, ZNF511, ZRANB2, ZYX
Column: 10020_2025_1213_MOESM4_ESM.csv--Unnamed_7

Genes (1677): AARS1, ABCA3, ABCA6, ABCB4, ABCB6, ABCB9, ABCC6, ABLIM1, ABO, ABRA, ABTB3, ACCS, ACER1, ACER2, ACER3, ACKR4, ACOT1, ACOX2, ACSL3, ACSM1, ACSS2, ACTA2, ACTG2, ACVR1B, ACVR2B, ADAM12, ADAM22, ADAM23, ADAM9, ADAMTS10, ADAMTS4, ADAMTS6, ADAMTSL2, ADAP2, ADCY9, ADD2, ADGRA2, ADGRA3, ADGRE5, ADGRG3, ADIRF, ADORA2B, ADPRHL1, ADPRM, ADSS1, AEBP1, AGL, AGO1, AGRP, AHSP, AIF1, AIRE, AK1, AK7, AKAP12, AKAP5, AKR1C2, AKR1C3, ALCAM, ALDH3B1, ALOX15, ALOXE3, ALPL, AMH, AMIGO2, ANGPTL1, ANKK1, ANKMY2, ANKRD23, ANKRD29, ANKRD33B, ANKRD34A, ANKRD34B, ANKRD35, ANKRD36B, ANKRD53, ANKRD6, ANKRD65, ANKRD7, ANKS1B, ANTKMT, ANTXRL, AOAH, AP1M2, APBA2, APLP2, APOBEC3A, APOBEC3H, APOL4, AQP9, ARC, AREG, ARG2, ARHGAP20, ARHGAP21, ARHGAP23, ARHGAP24, ARHGAP26, ARHGAP39, ARHGAP5, ARHGEF10, ARHGEF10L, ARHGEF3, ARRB2, ARRDC2, ARRDC4, ARRDC5, ARVCF, ASAP3, ASCL2, ASIC1, ASPM, ASPRV1, ASRGL1, ATP10A, ATP10D, ATP13A4, ATP5MGL, ATP6V0A1, ATP6V1G2, ATP8B3, AURKC, AVP, AVPR1A, AZU1, B4GALT4, B4GALT6, BACE2, BACH2, BAG3, BAHCC1, BAIAP2L1, BAIAP2L2, BASP1, BATF, BBC3, BBS5, BCAS1, BCL11A, BCL2L11, BCL3, BEND2, BEND3, BEND4, BHLHE40, BIRC5, BLK, BLNK, BMERB1, BMF, BMP6, BNIPL, BOLA2, BRCA2, BRD8, BRSK2, BTBD19, BTG3, BTK, C10orf105, C14orf132, C16orf96, C17orf107, C17orf58, C19orf33, C19orf81, C1QA, C1S, C1orf167, C1orf21, C1orf56, C20orf144, C20orf204, C2orf92, C4BPB, C4orf36, C5, C5AR1, C5AR2, C8G, CA1, CA8, CACNA1I, CACNA2D2, CACNB4, CALCRL, CALHM2, CALHM6, CAMSAP2, CAPN5, CAPS, CAPS2, CASP1, CASTOR2, CATSPERG, CAV1, CBFA2T3, CBY2, CCDC110, CCDC112, CCDC134, CCDC141, CCDC146, CCDC150, CCDC154, CCDC175, CCDC183, CCDC39, CCL25, CCL3L3, CCNB3, CCND1, CCR3, CCR5, CCR8, CCR9, CD160, CD163, CD180, CD1C, CD1D, CD1E, CD200, CD200R1L, CD244, CD248, CD36, CD38, CD58, CD63, CD69, CD7, CD70, CD84, CD9, CD93, CDA, CDC37L1, CDC42BPB, CDC42EP1, CDC42EP4, CDC45, CDCA2, CDCA3, CDCA7, CDH24, CDK14, CDK2AP1, CDKN1A, CDKN1C, CDKN2A, CDKN2C, CDKN2D, CDO1, CDRT4, CEACAM4, CEBPA, CELA1, CELF2, CEMIP2, CENPE, CENPQ, CEP126, CEP152, CEP19, CEP41, CERS3, CES1, CFAP157, CFAP210, CFAP299, CFAP45, CFAP53, CFAP73, CFD, CFH, CH25H, CHAD, CHAF1A, CHD3, CHD4, CHD5, CHIT1, CHN1, CHRM3, CHRNA10, CHRNA2, CHRNA7, CHRNA9, CHRNE, CHST15, CIAPIN1, CIDEC, CILK1, CILP, CILP2, CIMAP2, CIMAP3, CITED4, CLDN12, CLDN5, CLEC12A, CLEC18B, CLEC1B, CLEC2B, CLEC2D, CLEC4A, CLEC4D, CLEC4E, CLEC7A, CLIC2, CLIC3, CLIC4, CLIP2, CLTCL1, CLU, CMBL, CMSS1, CMTM5, CMYA5, CNIH2, CNN1, CNN3, CNNM4, CNR2, COL18A1, COL25A1, COL4A3, COL5A1, COL6A2, COL9A2, COL9A3, COLQ, CPA5, CPAMD8, CPAP, CPEB3, CPNE2, CPT1C, CPXM1, CRB3, CRIM1, CRIP3, CRTAM, CRYBG2, CSF1, CSF2RA, CSF2RB, CSF3R, CSGALNACT1, CSRP2, CSTA, CTAGE6, CTBP2, CTH, CTIF, CTLA4, CTNNA1, CTNNAL1, CTRC, CTRL, CTSF, CUZD1, CX3CR1, CXADR, CXCL10, CXCL2, CXCL5, CXCL8, CXCR2, CYB561, CYBB, CYGB, CYLD, CYP17A1, CYP1B1, CYP21A2, CYP27A1, CYP2S1, CYRIA, CYTL1, DAAM2, DAB2, DAB2IP, DACT1, DAPK2, DBN1, DBNDD1, DCAF4L1, DCBLD1, DCBLD2, DCST1, DCXR, DDC, DDO, DDX43, DEFA3, DEPDC4, DEPDC7, DEPP1, DGKG, DHDH, DHRS3, DHX9, DIO1, DIPK1B, DISC1, DISP2, DIXDC1, DLGAP3, DLK2, DMC1, DNAAF11, DNAH12, DNAH17, DNAH6, DNAJB13, DNAJC12, DNAJC6, DNER, DNMBP, DNMT3B, DNTT, DOCK10, DOCK6, DPEP3, DPPA4, DPYSL4, DRC11, DRC3, DRC4, DRD3, DSC1, DSEL, DTHD1, DTL, DUSP8, DYNLRB2, DYTN, DZIP1L, E2F1, E2F3, EBF4, ECM1, EEA1, EFCAB10, EFCAB12, EFCAB13, EFHB, EFHD2, EFNA1, EGFL7, EGLN3, EGR1, EGR3, EHHADH, EIF4G1, ELF3, ELOVL3, ELOVL6, ELOVL7, EMID1, EMILIN1, ENKUR, ENPP3, ENTPD1, EPAS1, EPCAM, EPHA2, EPHB1, EPHX1, EPM2A, EPN2, EPPK1, EREG, ERO1B, ERRFI1, ERVH48-1, EVC2, EVI5, EVI5L, EXOC3L1, EXPH5, EYS, F2R, FABP5, FADS1, FADS2, FAIM, FAIM2, FAM110C, FAM171A2, FAM184A, FAM193B, FAM209A, FAM20A, FAM20C, FAM222A, FAM229B, FAM47E, FAM78B, FAM81B, FAM89A, FARP2, FBLN2, FBLN5, FBLN7, FBP1, FBXO2, FBXO24, FBXO34, FBXW10B, FCAR, FCGR1A, FCGR2A, FCGR3A, FCGR3B, FCRL3, FCRL5, FCRL6, FFAR2, FFAR3, FGD6, FGF11, FGF17, FGFBP2, FGFR2, FGL2, FGR, FHIP1A, FILIP1, FILIP1L, FITM1, FKBP1C, FKBP2, FLT3LG, FN1, FNDC3B, FOLR3, FOSB, FOXB1, FOXM1, FOXO3, FOXP3, FPR1, FREY1, FRMD4A, FRRS1, FSTL1, FXYD2, FZD2, FZD7, G0S2, GAB1, GAB2, GABPB1, GADD45A, GADD45G, GAL3ST1, GAP43, GARIN1A, GARIN5A, GARNL3, GAS2, GAS2L1, GAS7, GASK1B, GATM, GBP2, GBP4, GBP5, GCA, GCNA, GCNT1, GCOM1, GCSAML, GDF10, GFI1, GFI1B, GFPT2, GFRA2, GGH, GH1, GHRL, GIMAP8, GINS1, GINS3, GIPC2, GIPR, GJA3, GJB6, GJC2, GJC3, GLB1L, GLI1, GLIPR1, GLIPR1L1, GLIS3, GLT1D1, GMPR, GNAI1, GNG8, GOLGA8R, GP1BA, GP6, GPA33, GPAT2, GPBAR1, GPC3, GPC5, GPD1L, GPER1, GPR15, GPR161, GPR162, GPR82, GPRASP2, GPRASP3, GPRIN3, GRAMD2B, GRAMD4, GRB14, GREB1, GRID2IP, GRK3, GSDMA, GSTA4, GTF2IRD1, GTSF1L, GUCY1B1, GYG1, GZMB, H1-0, H1-5, H2AC14, H2AC18, H2AC8, H2BC11, H2BC13, H2BC15, H2BC17, H2BC3, H2BC9, H3C10, H3C2, H4C2, H4C3, H4C6, H4C8, H4C9, HAL, HASPIN, HAVCR1, HAVCR2, HBA1, HBA2, HBB, HBD, HBG1, HBM, HCK, HCRT, HCST, HDAC9, HDC, HELLS, HEPACAM2, HES4, HEY2, HHEX, HHIPL1, HIGD2B, HIP1, HIVEP1, HK3, HKDC1, HLA-DOA, HLA-DQA1, HLA-DQB1, HLA-DRB5, HLX, HMMR, HMOX1, HNMT, HNRNPU, HOOK1, HOOK2, HOPX, HOXA10, HOXA9, HOXC5, HP, HPGD, HPGDS, HSF2, HSP90AA1, HSP90B1, HSPA1A, HSPA5, HSPB3, HSPG2, HTRA1, HTRA4, ICAM4, ICOSLG, IER3, IER5L, IFI27, IFIT2, IFITM10, IFITM3, IFT140, IFT70A, IFT81, IFTAP, IGFBP3, IGFBP4, IGFBP6, IGFL2, IGSF10, IGSF22, IKZF4, IL10, IL13RA1, IL15, IL17RB, IL24, IL26, IL2RB, IL4, IL4R, IL5RA, IL6ST, IL9R, INKA2, INSR, IPCEF1, IQGAP2, IQGAP3, IQSEC3, IRAG1, IRAK3, IRF1, IRF6, ISYNA1, ITGA1, ITGA10, ITGA4, ITGA6, ITGAM, ITGB3, ITGB3BP, ITM2C, ITPR2, ITPRIPL2, JADE2, JADE3, JAKMIP1, JCHAIN, JDP2, JMJD7, JUP, KASH5, KATNAL2, KCNE1, KCNJ14, KCNJ2, KCNK17, KCNMB3, KCNQ1, KCNQ2, KCNQ4, KCNQ5, KCP, KCTD3, KDM5D, KDM6A, KDM6B, KIAA0040, KIAA1671, KIF21A, KIF5A, KIR3DL1, KLF1, KLF13, KLF7, KLF9, KLHDC8B, KLHL13, KLHL23, KLHL29, KLKB1, KLRC3, KLRK1, KNL1, KREMEN1, KRI1, KRT1, KRT2, KRT72, KRT73, KRT86, KSR2, L1CAM, L3MBTL4, LAG3, LAIR1, LAIR2, LAMA2, LAMC3, LAMP3, LASP1NB, LAT2, LCNL1, LDHC, LEFTY1, LEFTY2, LEPR, LGALS12, LGALS3, LGALS3BP, LGALS9B, LGALSL, LGMN, LGR4, LHFPL6, LIAT1, LILRA1, LILRA5, LILRB1, LILRB2, LIMA1, LIPN, LMBR1, LMO4, LMO7, LMTK1, LMTK3, LPAR2, LPIN3, LRFN1, LRP6, LRRC17, LRRC25, LRRC34, LRRC37A, LRRC4, LRRC70, LRRK1, LRRN1, LRRN3, LSM11, LTB4R, LTBR, LUZP1, LY6G5B, LY6G6F, LY86, LYG1, LYN, LYRM9, LYSMD1, M1AP, MAB21L3, MACC1, MAGED2, MAGED4B, MAGI2, MAN2C1, MANSC1, MAOB, MAP3K8, MAP6D1, MAP7, MAPK12, MAPRE3, MAPT, MARCKSL1, MARCO, MATCAP2, MATN4, MBD5, MBOAT2, MCC, MCMDC2, MDGA1, MDH1B, MDM4, MED12L, MEF2C, MEFV, MEGF6, MEIG1, MELTF, MESP1, MEST, METRNL, METTL27, MFSD2B, MGLL, MGP, MGST1, MIA, MICALL2, MID1IP1, MILR1, MKI67, MLLT3, MMD, MME, MMEL1, MMP11, MMP14, MMP17, MMP28, MMRN1, MN1, MND1, MNDA, MOCS1, MORN4, MPP1, MPP2, MPP3, MPPED2, MPRIP, MPST, MRAS, MRC1, MRTFB, MS4A1, MS4A4E, MS4A6A, MS4A6E, MSC, MSL3, MSMP, MSR1, MSRB3, MSX2, MT1E, MT1G, MTA3, MTMR11, MVB12B, MYB, MYL11, MYL9, MYO15A, MYO15B, MYO1A, MYO1B, MYO1F, MYO1H, MYRF, MYZAP, MZB1, NAALADL2, NBEA, NCAM1, NCAPH, NCF1, NCF4, NCK2, NCR1, NDFIP1, NDRG4, NEB, NEGR1, NET1, NEURL2, NEXMIF, NEXN, NFATC2, NFIA, NFKB2, NHERF2, NIBAN1, NIBAN3, NINJ2, NIPAL3, NLGN3, NLRP12, NME4, NMU, NOS2, NOSTRIN, NOTCH4, NOXA1, NPB, NPEPL1, NPHP1, NPIPB4, NPTXR, NR4A2, NR4A3, NR5A2, NR6A1, NRBP2, NREP, NRG1, NRGN, NRIP1, NRP1, NRTN, NT5C, NT5E, NTN5, NUAK2, NUCB2, NUDT11, NUGGC, NXF3, NYAP1, OAS1, OAS3, OASL, OCLN, OCM, ODAD3, OGFRL1, OPLAH, OR2A7, OR2B6, OR2W3, ORMDL3, OSCAR, OSCP1, OSM, OTOA, OTOF, OTUD7A, OXT, P2RY14, P3H4, P4HA2, PACSIN1, PAGE5, PAK1, PAPLN, PAQR8, PARD3, PARD3B, PATJ, PAX9, PBK, PBX1, PBX4, PCDHB9, PCDHGA3, PCDHGB3, PCDHGB5, PCDHGB6, PCNX1, PCSK5, PCSK6, PCSK7, PDCD1, PDE4B, PDE5A, PDE6H, PDE9A, PDGFD, PDGFRB, PDK1, PDLIM4, PDLIM7, PDZD4, PEBP4, PECAM1, PER1, PER2, PF4, PF4V1, PGBD1, PGBDF, PGLYRP2, PHACTR1, PHLDA1, PHLDA2, PHLDA3, PHLDB2, PHPT1, PID1, PIERCE2, PIK3AP1, PIK3CD, PIK3IP1, PIK3R5, PILRA, PILRB, PIP5K1B, PITPNC1, PIWIL2, PKD1, PKHD1L1, PKIB, PKMYT1, PKN3, PKP2, PKP3, PLAAT3, PLAC8L1, PLCD3, PLCD4, PLCH1, PLD1, PLEKHB1, PLEKHF1, PLEKHG3, PLK1, PLLP, PLPP7, PLPPR2, PLS1, PLSCR2, PLXDC1, PLXDC2, PLXNA4, PLXNB2, PM20D1, PMCH, PNLDC1, PNMA5, PNMA8A, PNMT, PNPLA1, PNPLA7, PNPLA8, PODNL1, PODXL, POLR2J3, POMC, POMT2, PON1, PON2, POPDC2, POU2AF1, POU6F1, PPAN-P2RY11, PPFIA3, PPIAL4C, PPIL6, PPM1N, PPP1R14A, PPP1R9A, PPP2R2B, PPP2R3B, PPT2, PRAM1, PRCD, PRDM1, PRDM13, PRDM15, PRELID2, PRELID3A, PRG4, PRICKLE1, PRKCB, PRKCG, PROM2, PROSER2, PRPH, PRR5L, PRRT1, PRRT2, PRSS22, PRSS23, PRSS38, PRSS53, PRSS57, PRXL2A, PSAT1, PSCA, PSME2, PTAFR, PTCH1, PTGDR, PTGDR2, PTGER4, PTGS1, PTK2, PTPN12, PTPN14, PTPN3, PTPRK, PTPRS, PTTG1, PVALB, PXN, PXYLP1, PYGL, PYHIN1, PYROXD2, RAB12, RAB30, RAB31, RAB37, RAB39A, RAB3C, RAB9B, RABL2A, RAD54L, RAD9B, RAI2, RALGAPA2, RALGPS2, RARRES1, RASA1, RASAL1, RASD1, RASGRP2, RASGRP4, RAVER2, RBM11, RBMS1, RBMS3, RBP7, RBPMS2, RCAN2, RCN3, RCSD1, REDIC1, RELB, RESF1, RFX8, RGMA, RGMB, RGPD2, RGPD6, RGS1, RGS13, RGS2, RGS7BP, RHCE, RHEX, RHOB, RHOBTB3, RHOC, RHOH, RILPL2, RIMBP3C, RIMKLA, RIN2, RIPK4, RIPOR3, RNASE1, RNASE2, RNASE4, RND2, RNF122, RNF130, RNF175, RNF19A, RNF19B, RNF208, RNF212B, ROBO3, ROM1, ROR2, RPL36A-HNRNPH2, RPRM, RRP15, RSAD2, RTN4RL1, RUBCNL, RUMY3, RUMY4, RUNX2, RUSC2, RXRA, S100A2, S100A5, S100B, S100P, S1PR2, SACK1D, SALL2, SAMD13, SAMD15, SAMD9L, SAPCD1, SATB2, SBF2, SCAND3, SCAPER, SCD5, SCGB2B2, SCGB3A1, SCML1, SCML4, SCN1B, SCN2A, SCNN1D, SCX, SDC4, SDK1, SDK2, SELENOP, SELP, SEMA3C, SEMA4D, SERAC1, SERF1B, SERHL2, SERPINB6, SERPINC1, SERPINE2, SERPINF1, SESN3, SESTD1, SFMBT1, SFMBT2, SFPQ, SFTA2, SFXN5, SGK3, SGMS2, SH2D1A, SH2D1B, SH2D4A, SH3BGRL2, SH3RF3, SHISA4, SHROOM1, SIGLEC12, SIGLEC7, SIPA1L2, SIRPB2, SIRPD, SKAP2, SKIDA1, SLA, SLAMF6, SLAMF7, SLC11A1, SLC12A5, SLC12A8, SLC13A4, SLC14A1, SLC16A14, SLC16A8, SLC1A2, SLC22A15, SLC22A3, SLC24A3, SLC24A4, SLC25A27, SLC25A37, SLC25A4, SLC29A4, SLC2A12, SLC2A13, SLC2A6, SLC35F3, SLC35G2, SLC46A1, SLC47A1, SLC4A1, SLC4A7, SLC4A8, SLC5A3, SLC60A1, SLC66A1, SLC6A16, SLC7A11, SLC7A7, SLC7A8, SLC8A1, SLITRK5, SMAD5, SMAP2, SMARCA1, SMARCA4, SMC4, SMDT1, SMIM5, SMPD3, SMTN, SNCA, SNRK, SNX9, SOCS5, SORCS3, SORL1, SORT1, SOX13, SOX4, SP7, SPAG5, SPARC, SPART, SPATA6, SPATA6L, SPDL1, SPDYE2B, SPI1, SPIN4, SPIRE1, SPON1, SPON2, SPRY1, SPRY3, SPRYD7, SPTBN1, SPTSSB, SPX, SRGAP1, SRPX, SRRM5, SSBP2, SSC4D, ST14, ST6GALNAC3, STAB1, STAM, STARD8, STAT1, STIMATE-MUSTN1, STK3, STK33, STOM, STPG2, STT3B, STX3, SUGCT, SUOX, SUPT3H, SUSD2, SV2B, SVIP, SYCE1, SYCE1L, SYDE2, SYK, SYNE4, SYNGR1, SYNM, SYNPO, SYNPO2, SYP, TAGLN, TAL2, TANC1, TAPBP, TARS3, TAS2R14, TAS2R31, TBC1D30, TBC1D8, TBX20, TBX21, TBXAS1, TCAP, TCEA3, TCEAL2, TCEAL9, TCF4, TCF7L2, TCL1A, TCN1, TCP11L2, TDRD12, TDRD9, TES, TEX14, TFPI, TGFB3, TGIF1, TGM2, THBD, THBS1, THBS4, THRA, TIGD4, TIMD4, TK2, TLE1, TLR4, TLR7, TLR8, TMEM119, TMEM132E, TMEM144, TMEM176B, TMEM182, TMEM220, TMEM225B, TMEM232, TMEM238, TMEM240, TMEM244, TMEM255A, TMEM272, TMEM273, TMEM37, TMEM40, TMEM50B, TMEM81, TMIGD2, TMIGD3, TMPRSS11E, TMPRSS5, TMPRSS6, TMSB4Y, TNFAIP2, TNFAIP3, TNFRSF11A, TNFRSF13B, TNFRSF19, TNFRSF9, TNFSF11, TNFSF13, TNNI2, TOB1, TOR4A, TOX, TOX2, TP53I11, TP53TG3D, TPBGL, TPD52L1, TPM1, TPM2, TPO, TPPP, TPRG1, TRAIP, TRAPPC3L, TRAT1, TREM1, TREML1, TREML2, TRIM44, TRIM45, TRIM58, TRIM6, TRIM61, TRO, TRPV1, TSC22D1, TSHZ2, TSPAN13, TSPAN14, TSPAN32, TSPAN33, TSPAN4, TSPAN6, TSPYL1, TSSK4, TSSK6, TTC34, TTN, TUBA1A, TUBA1B, TUBA8, TUBB2A, TUSC1, TXK, TXNDC5, TXNIP, TYMS, TYROBP, TYW1B, UACA, UBALD2, UBE2E2, UBL3, UBQLN2, UBTF, UBXN11, USP27X, USP34, USP43, USP49, USP51, USP6NL, UTY, VANGL1, VASN, VAV2, VAV3, VEGFA, VIPR1, VIPR2, VNN1, VPS37D, VSIG2, VSIG4, VSTM4, WASF1, WASF2, WDFY4, WDR31, WDR49, WDR88, WDR97, WDSUB1, WEE1, WFDC1, WHRN, WLS, WNT1, WNT11, WNT6, XBP1, XCL1, XKRX, XRRA1, XYLB, YJEFN3, YPEL1, YPEL2, ZBED2, ZBED5, ZBTB12, ZC2HC1A, ZC4H2, ZCCHC12, ZDHHC14, ZDHHC15, ZDHHC19, ZFP2, ZFP28, ZFP36L2, ZFY, ZFYVE9, ZGLP1, ZHX1-C8orf76, ZKSCAN2, ZMYND12, ZNF101, ZNF135, ZNF185, ZNF221, ZNF285, ZNF300, ZNF316, ZNF345, ZNF385C, ZNF385D, ZNF391, ZNF396, ZNF404, ZNF415, ZNF467, ZNF471, ZNF474, ZNF491, ZNF496, ZNF502, ZNF514, ZNF528, ZNF546, ZNF556, ZNF585B, ZNF594, ZNF609, ZNF614, ZNF660, ZNF662, ZNF670, ZNF683, ZNF711, ZNF730, ZNF763, ZNF768, ZNF772, ZNF80, ZNF805, ZNF835, ZNF860, ZNF879, ZNF90, ZNRF3, ZP1, ZYG11A
Column: 10020_2025_1213_MOESM5_ESM.csv--p_val; 10020_2025_1213_MOESM5_ESM.csv--Unnamed_7

Paper: PMC12060369 (part 2 of 3)
